Paper: PMC8645652
Gene lists read by software from the paper's tables and supplementary files (Rummagene). Names were converted to human gene symbols, whatever the organism studied; row order is not kept.

Column: fneur-12-781702.nxml--Unnamed_0
Caption: **Table 1**  Antibody tableIBA1CX3CL1CX3CR1P2Y12MHC IICD11bCD117CD19CD8αCD4CD68TLR4TMEM119VimentinCollagen IV
Genes (10): AIF1 CD19 CD4 CD68 CX3CL1 CX3CR1 KIT P2RY12 TLR4 TMEM119
